Source: Rummagene, which extracts columns of genes from supplementary tables. Genes are given as human symbols even where the study used another organism, and not in the table's order.

Genes (2255): CLDN12 ZNF585B KAZN MARK4 H4C12 NDRG2 HSD17B4 HSP90AB1 DCTN1 UNC119 FAM107A HNRNPC ARF6 PHACTR4 ELFN2 SHANK2 XPO4 EIF4B SIL1 BAZ2B PRICKLE2 C8orf33 GALNT18 SRGAP2C GSR ST3GAL1 HDAC5 NRXN1 SELENOH MAP3K7 SEL1L PTPN4 RCC2 ZNF845 SMIM14 REST GBP5 EIF4A1 FSIP2 OXNAD1 HAVCR2 PPIE CERS6 PPP3CC SUN2 ZNF417 GRIN2A IFT122 ZNF106 PCBP2 GCAT CREBZF PTK2 PPP4R2 SSX2IP EXOG MAPK1IP1L PGM2L1 SLAIN1 SV2B KCNH1 MKLN1 NDUFAF4 AHCYL1 AGBL4 PCLO TLDC2 PCDHA10 B4GALT2 PPP1CA ABHD6 QKI SLC24A1 ZNF286A INO80E ZNF577 ZNF727 NNT ERMP1 MED15 MEIS3 RABGAP1 PPP2R2B LIMCH1 SERF2 NRAS HCRTR1 TOMM20 ERBB4 NSRP1 ANK2 PPIL1 TCEA1 SYS1 MARK3 TRMT10B DARS1 FAM110B TMEM45A TOR1B ALG10B SCN1B NPC1 ACSL3 GRIA2 CACNA1A SCD5 TNRC6A YPEL1 CCDC137 CNIH3 ZNF800 SPRYD7 DSE DIRAS2 FSD1L LRRTM4 ARMC8 TMEM223 DSCAM RAB6B PRNP SULT1A3 SGTB UBXN2B HNRNPL POLR2E UTP18 SPATA31G1 VIPR1 DNAJC5 WASF3 RGPD8 STXBP5L ZFP36L1 TOR1A DCAF6 TMEM120A ABHD2 MYH14 NUAK1 CEBPZ TRIM2 OPCML SMAD9 IFT70A SLC25A51 NBPF8 CHFR MT2A DDX1 SNRNP27 FAM153A SIRAL2 KLHDC2 CCDC82 PRRC2C PCMTD2 RCN1 PHACTR1 MAPT CKMT1A MIGA1 TMEM63B PPP1R3E MYO6 ANKRD65 MBNL2 DAZAP1 BCL2L2-PABPN1 BMS1 ANKRD36B TMEM181 WNK1 HLA-DPB1 MXRA7 IARS1 IFT88 APC TSPOAP1 NBPF9 DOCK3 GATD3 CNTN2 KCTD7 PDPK1 SLC8A1 PCDH7 DBNL ZDHHC11B SPEN NALF1 TNFRSF21 CTTN KYAT3 KCNIP4 NCALD SOCS5 FBXL17 FRMD4A ELMO1 NSG2 SAMD4A FAXC GPATCH2L MAPK9 EIF5 SLC30A7 CWC27 SND1 MAP4K5 ELAVL4 AP3S1 SEMA5A MTMR10 HNRNPUL1 GRIN1 ARHGAP32 FAM193B KPNA4 SMAP2 TSPAN31 FAT3 ACOT13 IPO5 ZNF718 SLC2A11 ABI2 FBXL14 PFN4 EIF2AK2 DLG2 ANP32A KIF5A NKAIN2 DDX6 TMX4 BRD3 DEFB109B CYP46A1 ARPP21 ZNF207 GRK4 POLR1E AHR UNC80 MARCKSL1 PDXK TAF1D RCBTB1 WDR6 WHAMM PDCD7 NDRG4 ZNF528 CISD1 ZNF780A ZNF329 CD47 SMG1 TMEM167A DLGAP1 NBPF11 ENSA PCNX2 HERC2 RRP36 ZNF468 TMT1A CDS2 ACTB ADGRL1 ZXDC RAPH1 SLC25A12 COIL GPM6A ADARB2 SACS PDE1A ADCYAP1R1 RBFOX1 PPM1B RALGAPA1 AMER2 ATP6V1C1 PPIA OTUD7B RPS16 NOS1AP INTS1 PVRIG UGT8 ZNF746 IQSEC3 DDI2 RTN4 IPO7 RNF187 WASL STK39 HSD3B1 TSPAN9 UPK3BL1 MIX23 UBAP1L CD59 RBM6 SLC25A27 ZNF544 AP3M1 ZC3H3 LSM12 VMA12 ZCCHC7 CSNK2A3 UBXN4 WARS2 SBF1 AVL9 RBMS1 TRIO VHL HLA-B MFSD6 ZCCHC24 CERK NUP88 ARB2A SH3TC2 PLEKHM3 MYO18A SURF1 CLOCK ZNF562 MYADM GTPBP1 TNKS RAB37 HLA-F RBM5 BRD2 COPA YIPF4 NUS1 TBK1 ZBTB10 ENTPD1 PDAP1 SCAMP1 AP3S2 CIAO2B CDR2 ERCC3 NUP155 MAGI1 RFTN1 ZNF655 LMAN1 MTCH2 METTL2B TYW1 ANKRD18A CADM3 ZMAT3 RGPD1 PUM3 NEFM PTPRZ1 RAC3 STX6 UBE3A SPRED1 PKP4 CAND1 ASB1 CADM2 ZNG1B XPO1 ZCCHC2 HSD17B1 PAFAH1B1 FRA10AC1 FGFR1OP2 ANKS1B HSPA4L ATP8A1 ETFRF1 RBSN GFOD1 EEF1G GYPB PAK2 KCNN2 TMTC4 ARL17A MZT2B APC2 KCNQ5 SAMHD1 PLEKHM1 KCNT1 UFM1 USP15 CD68 LY6G5B ZBTB11 PPWD1 COG3 ZSCAN30 LRRC37A3 COPS7B TMED4 IL17D UNC5C NEFL TXNRD1 CBX1 ACADS EAF1 ASPA PCDHA7 SNTG1 MRPL42 SDE2 BMP8B IFITM3 PMS2 DBT WBP4 PLEKHA5 XKR8 GCFC2 PEX5L DCAF16 TANC2 KCNQ2 ZNF587B PILRB TENT2 ANKRD28 TMED10 STARD5 TMEM50B TSPYL1 TTC3 BTRC MICAL2 XPOT ROCK1 NECTIN1 CEACAM19 H2AC6 FAM220A DPY19L1 TBCEL TPPP JMJD1C FOXO3 RNF213 VPS4A FBXO17 CPEB3 TTC21B STUM PITRM1 NEDD8-MDP1 STAT3 COQ10B SGIP1 UBR5 RBM8A PLEKHA2 ZNF37A KRABD2 ATP2B2 OSGEPL1 UQCRC2 PTEN PCDHA6 CAMK1D PARP6 C11orf65 DPH7 TLCD4 ATP9B AKT3 NFX1 RUNX1T1 LRP1B ACOX1 RNF141 PRXL2A ADNP SGCB SMARCA2 SIPA1L1 HMGCS1 LPXN CSNK1G3 HDLBP CCDC66 FAM228B NPIPB11 CENPB SARS2 TPRG1L MAP1B PAICS CFAP126 CNOT7 FBXO34 BICDL1 SFMBT2 ULK3 PCDHA5 PRKCI ACTR3B YPEL2 ISLR2 ARF3 ATP9A PPP2R2C CDH12 GTF2H2C SLC35F5 GPHN PLCL2 ZNF587 LNPK PDE5A VEZF1 SSR3 MED28 TSPAN3 WASHC2C TRMT9B TGOLN2 CUL7 SQSTM1 GLS SDHAF4 FRK ZNF681 KIAA1328 SIRT7 FZD3 CCSER1 ZCCHC14 ATXN7L3B RBM14-RBM4 MNAT1 ZMYM4 ZNF660 SRGAP2B RIMS2 MRPL57 PLEC RSKR ZDHHC2 YWHAB FOXP1 GMFB RASSF4 MRTFB BMPR2 NPIPA7 RILPL1 DFFA ABCF1 TOM1L1 PYROXD1 KIRREL3 HIRIP3 CNP PHC3 CGGBP1 GTPBP10 ACTN2 ZBTB47 TAGLN2 BIRC6 AAMDC DHDDS AGO4 OAZ3 CPSF6 STRBP MYORG COG8 NPIPA2 SLC16A6 CARNS1 SMG5 PTMA CLCC1 BMP2K RNF167 KAT2A DGCR8 IGIP WDR33 NPIPA1 WNK2 SNX19 STAT5A CCDC7 RBBP6 KPNB1 KIDINS220 DNTTIP2 C1QTNF3 AACS PCSK2 CHD2 AMT SBDS MUL1 CA11 NRCAM ABCF2 MRPS10 STMN3 NNAT XRN1 STRC SORBS1 PNMA8A M6PR NUDT3 ATMIN STK35 SDHC ZNF140 HDAC3 SNTB2 ALDH6A1 LRRC7 FN3K EPRS1 SERF1B CNTN1 DNAJB14 SIGMAR1 ZC3H6 TPI1 RAPGEFL1 ZNF529 DCUN1D1 MYG1 HIRA POLR1A WAC PRKCB CRCP ATP5IF1 COQ7 MED13L VPS13C ZNF43 DCAF8 BLTP2 ZNF322 SDCCAG8 PDCL NBR1 WDFY3 NT5DC3 DPP10 TASOR2 COMMD4 SON TADA2A KDM4C BRD3OS ZNF710 RETREG1 NIPSNAP1 MTDH NOM1 MRPL48 TRIL CALU WSCD1 SNRPE NIBAN3 ZSCAN32 FAM86B1 MDH2 UBE2H ANXA11 KLC1 COG6 PAQR3 MYO1D NUCKS1 LMTK2 TJP1 RPL24 ZNF608 TNRC6B SPTBN4 NDUFA10 ZNF443 PHF14 ZNF266 GRM2 ANAPC5 CDK8 ARMC10 NTRK2 FUT1 YES1 SERINC4 ATG16L1 GATD1 MRPL19 TMEM230 NFIA NLK TMEM165 C2orf42 UBE2K ENAH CROCC ETF1 DOP1A COX4I1 ARL2BP NECAP1 CYRIB PCNP BOK SMC3 LARS1 DCUN1D3 TIMM10B ZNF737 UPF3A PPP1R12B CSMD1 CLASP1 CCDC146 RPL8 MLLT1 TRAK2 RPS3A PDE8A RABEP1 EEF1D TXNDC12 NUTM2D VWA5B2 GM2A FAABTP TRIB2 TPPP2 CWF19L1 CNPPD1 LRRTM3 MYCBP2 NBPF10 RAMAC CBX5 SPARCL1 OGA MTPAP DHFR2 NCSTN AGBL5 CBLN2 ANKRD30BL REPS1 NBPF1 ARL10 RGS11 PCCB STRADB VTN ZYG11B KLHL21 AAK1 NFIC TMEM248 RNF115 UBE2M SERHL2 ZNF445 CPNE5 UFD1 SCFD1 RASA4B LRRC37A CRYM HAPSTR1 ZNF44 PTPRA NCOA1 PDE8B HECTD2 NEIL1 OSBPL1A RO60 MAP3K10 EIF3A RING1 SLC1A2 VSTM2A PAPOLA ADAM19 IRGQ PRDM4 ANKRD26 ANKRD13A SPATA22 MDGA2 ABHD14B NCR3LG1 PLCH2 FAM185A CRTAC1 ENO1 CTNNBIP1 CLMN SLC39A7 PSPN PLCL1 GNPAT GSN MICOS10 TMEM178A TIMM23 NUP50 AMACR SEMA3C MPRIP CTDSPL CCDC144A UPK3B ANKRD36C CHMP2A RGS2 ITSN1 MRPS16 HYCC2 SCAF8 CENPK NPEPPS SPRN PSAP ANK3 RIF1 RPL36AL ZNF664 PIP4K2C ARHGAP27 EXOSC6 ERC1 VOPP1 RTL6 C1orf226 KIAA2013 TRMT5 SCG3 NECAB1 CNR1 C1orf115 DENND4A GDF11 ATP1A2 SFXN5 ZNF641 BACE1 SKP1 KMT2E NEU3 FOXG1 SNURF RSRC2 SYNJ2 CAMK4 KCTD9 GPR37 NOMO1 RGL4 NSD2 SF3A3 CDH22 RORA LAPTM4B FBXO15 HMGN2 GSK3B HDGFL3 GATAD2B ABCA5 RBM15 PTGR1 GRIK2 ESR2 CSNK2A1 SNAP23 CBFA2T2 STIMATE MAD2L1 FLT4 EDIL3 ABCB9 C22orf39 PHF21A GFOD2 SLC39A5 CEP78 KBTBD6 ZNF785 RAPGEF5 SEMA4D RAB10 FLNB GDI2 PHKG2 ZNF394 RBM39 SLC30A4-AS1 CACNG8 ZRANB1 ZMIZ2 KIF21A STMN1 CNTN3 ATP6V1A SPATA13 RNF157 MTCL2 JARID2 UNC5A DONSON PLCB1 CXADR RSL1D1 UIMC1 YAF2 ANXA2 RFPL2 HLA-G TERF1 USP46 HYAL1 HSPA5 SAV1 MAN1A2 KCNA1 POMZP3 LYRM2 ZNF626 PRRC2B DUSP22 MAST4 ABHD14A-ACY1 CHKA TNPO1 ZBTB44 PPME1 EDEM3 GIPC1 REV3L ANKRD40 ANO8 SARNP BAIAP3 C1orf146 BCL2L1 AASDHPPT TATDN3 CSPG5 SPPL3 PTPN18 SECISBP2L UBE2D3 CNTNAP3 APOL4 RGS7BP RGPD5 MICAL3 ZNF155 CCNT1 MORC3 SBNO1 NFAT5 RPL26 RBAK RBBP4 NUDC FRYL GOLGA7B PGPEP1 IFI6 SYT1 NFE2L3 ESYT2 CRY2 TMEM106B IPMK SSBP4 EMC1 KIF1B NEDD8 METTL2A PRPF8 GMPR2 AHI1 KIF27 SNN MAPK1 BTF3L4 DACT3 FAHD2B LCLAT1 PVR CYRIA TRA2A DMGDH TUNAR LSAMP SNX1 CYLD TULP4 NKIRAS1 RGPD3 UBAC2 CPLANE1 PPM1F VKORC1L1 KIAA0930 CAMK2B PKD2 RBM7 IFNAR1 NUP98 ID4 PYGB ZNF689 ARMH4 MXI1 PEX6 DIPK2A PCDHA8 GUCY1A1 LRRC28 APOL2 IFIT3 SLC30A4 PNISR TMEM59 ZNF148 EPB41L1 FBXO11 GTF2I SFXN1 POU6F1 ZSWIM6 GTPBP6 POFUT4 ANKRD17 CASP8AP2 SRP9 NCAM1 PA2G4 ENDOV PRPF40A GABBR2 ARHGEF12 MINK1 WNT5B FAM184B ZNF280D TCP11L1 MAFG ACTA2 RSL24D1 RASL10B PSMB2 TATDN2 TET1 ACOT2 UBE2V1 ZNF181 CCZ1 NPIPB3 CYCS FBXL2 PSMA2 ATP5F1A TRPM7 EXOC3 ITPR2 RAB31 SELENOT PURG TMEM170A ITPKA MRPS22 STAMBPL1 CPNE3 ICE1 PCDHA4 ZNF28 ANO5 OPN3 KSR1 DMAC1 USP34 KCNQ1 CHL1 MSTO1 DIP2C ITSN2 CELF2 MAPK10 LIFR FGF14 GAREM1 DPYSL2 SNRNP200 PLEKHH1 PARP11 ZFAND5 OTUD3 BTBD3 PDPR TEAD1 SRCAP STXBP1 CCDC126 FAHD2A NKTR ZNF324B SPDYE2B CIPC MRPS30 DPY19L4 SPG7 PRORP PTPRD ORC6 IGSF10 CCNI2 BRD9 RGPD6 NIPA1 MLLT3 GLRX VPS13A MIPOL1 GABRA1 MCF2L2 KIAA1958 DNM1 C19orf12 AKT2 PGAP6 PKD1 HES4 KCTD12 MYO1B WBP2NL MTX3 C11orf58 R3HDM2 PEDS1-UBE2V1 RPRD1A KCNK1 TBL1XR1 ZNF709 CHURC1 DRC2 CACNA1B ZNF783 GNAS RNF24 H2AZ2 ZNF697 CADPS CHMP4A RRAS2 NSG1 PDXDC1 RAB11FIP4 RAB3C HOOK3 MYSM1 DDX18 MSANTD4 TOMM40 ANXA7 PSPC1 TRABD2A DOCK4 CIC RANBP9 TDG ZNF585A AGGF1 PPP2R2A SFPQ SRSF2 CELF1 CEND1 OXR1 UQCRQ PHF10 DGCR2 SMARCA5 GPALPP1 NDST1 RHOT1 EIF4E3 CCNT2 FAM13B HIF1AN MKRN1 POGZ P4HA3 RAB14 BPTF ADRB1 C3orf49 NIT1 FGF12 ZNF705A SLC44A1 SLC25A11 ADCYAP1 RAVER2 KRAS CDH10 HPS4 GPI MAP2K4 DYNC2H1 HSH2D KCNJ9 RBL2 PIGX EIF4A2 MRPL47 FAM204A CTNNB1 HOMEZ CRTC1 TMEM108 AKAP11 ZNF33A FDX1 TF H3-5 TM9SF1 MIGA2 MICOS10-NBL1 KIF3A EXOC6B KCTD18 OSBPL8 RGMB PRPF19 DIP2B COX20 RABGEF1 PTPRT DENR FCF1 HEXIM1 FKBP3 SCD ELF1 COLGALT2 RPL13 FTH1 TMCC2 CCDC24 FAM234B ITPK1 ARHGDIG SEZ6L2 JMJD7 HERC1 NDUFC2-KCTD14 CLASP2 KHDC1 PHAX KCNC2 KALRN STK4 TUBGCP2 MACF1 SHOC2 GOLM2 GOLGA2 RBM23 ATG5 CLDN11 HRH3 POLR2J2 PIP4K2A TMEM144 ZNF611 RBFOX3 TMEM59L ANKRD10 DST TRIM69 KHDRBS2 NT5DC1 HAS3 DUSP3 TRIM9 TMEM33 COA8 NCAM2 SEC24A RHOBTB3 ELP2 PAQR6 EZH1 IVD CCAR1 RYK PARP8 NBPF3 ARFGEF3 FAM163B DENND5B PLXNB2 STAG1 KPNA3 C5orf22 DNAJC9 CLN8 STEAP2 SLC35A3 EMSY LMO4 ERVW-1 ZNF638 GARNL3 N4BP2L2 KIAA1143 ZNG1E GLG1 SLC25A29 OGDH NPIPB4 FAM120B ADAR RFX3 SLC45A4 UBR4 HOMER2 MCFD2 POLK FAM13C TVP23B NRG3 STIM2 SOS1 NPTXR STX1B SH3D19 SUZ12 PUM1 NBPF15 GON4L VPS16 NELL2 LRFN5 LETM1 MFN1 NUDT16 SLC6A7 TENM3 SCLT1 RAD21 TMEM135 KLHL24 CHPT1 LAMTOR3 DENND1A CNNM1 SRGAP2 RIMS3 MARCKS DDX19A ARL6IP4 YPEL4 ACTR2 PSMA6 ATXN2 ASTN2 UBE2D2 OTUD4 IFNGR2 GNAQ SYT15 STX18 ASH1L RTF1 STIMATE-MUSTN1 HLA-C ZNF420 CBARP CSNK1A1 DCUN1D2 ZNF706 ACADSB LDLRAD4 PTPN1 TSGA10 RPL27 NFASC RTN1 SCN2B FNBP1 FAM135A ZFP14 SLC4A4 CISD2 MGAT5 AKNAD1 CREB3 HADHB CADPS2 FER CMSS1 C12orf76 ZNF254 PHACTR3 RPS20 PZP PREPL STK3 EIF1B CACNA1E TAF4B STRAP THOC5 ICA1 IFTAP TNFAIP1 ACSL6 STAM2 SPECC1 THAP4 IPPK CTBP2 TRIM33 TENM2 MIMS2 A2M RPL9 ACY1 UGCG DPY19L2 PTPRS TLR9 MANEAL KCTD16 ZNF639 SINHCAF EPN2 CAMTA1 CCDC14 SAR1A C1D LRRFIP1 CLP1 ABCC9 DCTD MFSD11 ADAM11 PCDHA9 GRID2 THAP12 THRAP3 POM121 NBEAL1 GTF2A1 EML6 SEC23B DIRAS1 CHTF8 CYFIP2 CFAP54 RNF103-CHMP3 SRP72 SETMAR ATP2C1 TMED7 ZNF721 PCDHA2 DGKI TENM4 TAOK1 PLXNB1 RTN3 GJA1 CDK13 ERC2 COX18 SDHD PLEKHA6 CAP1 EIF2B5 ERI2 MYO3B SOD2 SGO2 ADD3 TAS2R30 RAD51 PGM5 STAT1 PDIA3 FAM120A GABRB1 ZKSCAN7 ARL17B TMSB10 CALM2 HIPK3 FSTL4 FABP3 INTS4 BLTP1 C5orf63 KIAA0513 ETFB GOLGA3 ACVR2A PIK3CB FRG1 CES2 CCPG1 GALNT13 PNMA2 WDR17 FMN2 SHPRH HIPK2 KCNMA1 ATG10 SEMA6D BTBD9 TRUB2 LSS ATP6V0A1 RBM4B USP22 GOLGA8B CKAP5 PTCD3 GIGYF2 LYPLAL1 ATL3 ARHGAP21 RRP7A BLCAP KANSL1 NRXN3 GPR155 SAMM50 CRYZ MAP4K4 C2CD3 INTS3 PEG3 CTNNA2 PAFAH1B2 ANKRD12 AGPAT4 PARD6B ODF2L CCDC74A EIF4E TM6SF1 ANKRD6 GIPC2 MRNIP SNX22 DCLK1 SETD3 FOCAD POLR2J DPP6 PEX26 ACACA GRK3 MAB21L3 MZT1 ENC1 HYOU1 LONRF2 KLK6 LDHA ATP5MC3 RAE1 UBLCP1 SUN1 SDHA STAT4 SYNE2 SLC30A6 GFPT1 GPRIN1 IRF2BPL SMPD4 PINK1 CMC2 RABL2B PPP4R4 C15orf40 BAZ1B ZNRF2 RSBN1L MAP7 RBM48 L3MBTL2 SPAG9 RALBP1 CCDC136 PPP4R3B PABPC1 VPS53 DGCR6 ADGRV1 ZNF493 METTL6 ZDHHC21 ECHDC2 ZNF789 CHORDC1 ZNF584 OCIAD1 HIGD1A C2orf72 WDPCP POFUT3 SNAP25 PIGH NTM TYRO3 OSTC NUP62 PTPN11 UBXN6 MAPRE1 AJM1 KLF6 NPIPA8 BCAT1 SUMF1 PPM1L MPHOSPH8 RGS7 CREBBP OVOL2 DMXL1 NCS1 UBE2E2 SLC43A2 BLOC1S6 NEGR1 SLC38A6 ZNF141 DSEL FAM217B SMARCA4 HGSNAT TAPBP SOBP PCDH17 DUSP8 DUSP7 LIPA NEDD4L TSC22D1 CEP72 ATP6V1D KCNIP2 ETNK1 TBCB ZFPM2 SPDYE1 JOSD1 SHISA9 MICB CTNNA3 IFT80 RBM14 TRAPPC9 RAB3GAP2 GNPNAT1 HTT RASA4 PPP1R14B HMBOX1 MBTD1 USP4 UBC ABR UBQLN1 RWDD4 UNC79 BDH1 UBE2R2 ZNF573 RABL2A ACAP3 TRAK1 PPP1R16B DAPK3 E2F6 ZNF248 FLOT2 LDB2 NLGN2 CBX7 DCTN4 SLC25A26 RAB8A CPE CARS1 LRRC41 ASCC3 PLA2G4B HNRNPU RAD1 ZNF471 RAB11FIP2 LUC7L2 ARL4A DDX17 CADM1 TBCCD1 CCDC92 DSCAML1 PGAP1 GATC NPAP1 GDF9 PPP3CB C17orf75 KCNMB4 TCAF1 EIF4EBP2 RBM4 GPATCH8 STAG3 R3HDM1 HPCAL4 FBXL4 PCF11 ZNF397 CSNK2B SRRM4 TAS2R14 LIN7C RERE FAM133B ZNF483 PRKRIP1 TVP23C-CDRT4 ZIM2 GOLM1 SH3PXD2A LRRC37A2 TIAM1 PER3 CD276 LGI1 PLEKHG1 EEF2K HMGA1 MYT1L SNRPD3 CKS1B YTHDF3 AJAP1 RPL37 RETSAT CTNND2 AK5 SLC9A4 LRP8 CASKIN1 POM121C RNF146 DTNA TMED7-TICAM2 SENP6 BOD1L1 RYR2 JMJD7-PLA2G4B PSMD12 FKRP ZNF121 ZFAND1 CACNA1C CDC27 RBMXL1 FOXO3B ZNF506 DICER1 GLCE PCYT2 PABPN1 ABLIM1 GDA SLC39A10 SNX5 ZNF221 ZNF107 ANKAR FASTK ARSG OGFR MRAS CCNG1 PCDHA11 FLRT2 RPL15 THY1 ZNF337 PTP4A2 GGA2 DBP AXDND1 CAMK2D CHURC1-FNTB DYRK1A PRKRA CDC42BPA RICTOR S100B EIF4E2 ITGB6 THEM5 ZNF736 RFPL1 IGFBP7 MATR3 NFIX NPB STRN4 NKAIN3 KRTAP5-2 AK4 PHC1 AHNAK2 CDK11B PPP1R12A TRIP12 IST1 APPL2 KCNH7 ZNG1A DNAJC16 NDUFC2 SCN3A PCMTD1 APP EVI5 FBRSL1 UHRF2 FAN1 CXCL9 DNAJC6 LARP4B EPB41L2 RALYL DNAJA1 AP1B1 RNF138 SLC6A17 C3orf62 VSTM2B CLPX MCM4 TWF2 ALPK1 MRPL50 SEPHS1 LYRM7 TMEM128 CCNK ZNF592 FMN1 PANK3 COMT SIK3 TTC28 TVP23C ADAM23 ZNF219 ZNF507 LRP6 LDHB AMD1 PRR4 AIDA ATG7 NME9 TPD52L2 FRY HIVEP2 BIN1 PJA2 RRAGD CHTOP CIAPIN1 SH3GLB2 EPHB3 CATSPER2 ZNF84 C19orf25 TTC33 ISOC2 MYLK LRRC58 TICAM2 PCDH9 TMBIM4 PKM FBXO21 ARL5B UCHL5 SLC24A2 SEC16A RBM26 MORF4L1 PCDHA3 RPP14 EEF1AKMT2 SLC35A5 BBOF1 SNRPN JMY MRPS21 RMND5A DNAJA2 WSB1 FRMD5 SNAI3 SENP7 SESN1 SLC9A3 FAM168A LRRC49 BZW1 HSPA1B CNOT12 TUBG1 SPTLC1 NEDD4 CSNK2A2 FMC1-LUC7L2 DLST GABBR1 NUP153 GRIN2B DESI1 CAND2 CLSTN1 CCDC88A NOTCH2 SEC22B PGAM5 UNC45B SYT11 SIMC1 NDUFB5 CPD KATNAL1 KANSL1L LRRTM1 TMX2 CTNND1 SEZ6L PDE4B FARP1 KIF3B GALNT2 GABRB3 LITAF BASP1 ZNF335 CABP1 SPTAN1 GRM7 ATP8A2 SORT1 SYNC PRODH RPE POLR2J3 FMNL2 SERINC1 CDH2 ACSF3 SPCS3 DYNC1I1 CDK11A ZNF433 CKMT1B ATP5MC1 PHTF1 ATXN2L SMAD2 NOL7 CCDC6 ADGRB3 RIMS1 ATP10B RPS15 MGAT4B PEDS1 CACNB4 HRNR SCGB2B2 SUDS3 PSIP1 AGAP4 RNF4 CTNNAL1 ZNF814 NICN1 MTA3 ATG12 CEP350 MED12L APPBP2 H1-4 BCL2L14 NPTX1 TMEM183A RARS2 NEK4 HP1BP3 THRA MTSS2 TTLL7 PHYHIPL PDE4DIP SARM1 SLC35E2B BBS2 DMTF1 CAMSAP1 MXD1 USP5 HLTF PPP1R9A AMFR ATRNL1 GCC2 PHRF1 EXOSC3 ATP2B1 SRSF6 RPL32 ANKH NIPAL3 KHDRBS3 INF2 NOVA1 RPL7L1 CCDC122 CRLF3 BEST1 BRWD1 VPS13B GABRA4 CDH13 WDR7 GTF2F1 ZNF419 ME1 RANBP3 BLZF1 AKR7L TRIM61 KLHL12 NFIB CERS4 MRPS23 ROBO2 ZNF708 GOLGA8S TLK2 ZNF440 MRO CCT7 CNTNAP2 TBC1D7 USP6 ICMT MAPRE2 ALMS1 CALM1 HERPUD2 RSRC1 YWHAZ FARS2 INIP SORCS1 APOL1 NCOA6 CNTNAP3B PLEKHA1 SPNS2 RB1CC1 ABHD14A RBM33 PPP1R9B AEBP2 STOX2 CFLAR KCNJ3 GCSH EPHB6 GRIA4 AHNAK GRAMD1A ZNF317 RNFT2 RGPD4 SCAMP5 UBXN7 ZMYND8 VSNL1 HLA-E SZT2 CHMP3 RASGRP1 PIK3R1 CENATAC SCRN1 EFNB3 PCDHA1 GPC1 CDC26 MAF ARRDC4 ATXN3 NPIPB5 PREX2 NLGN1 CRYL1 HECW1 ZNF649 ANKRD36 MBP LMTK3 PIGS AKAP17A FLCN JCAD BBS7 MEF2C ATG4B C1QL1 CNBP KLC4 TUBB4B SURF4 ZNF704 LHX2 ZNF891 RXRB SPIRE1 EIF2S1 WIPF3 ADGRL3 NXPE3 EMC10 MTX1 FTO ADAM22 ULK1 ZNF875 KIF21B PABPC4 GLUL PPP3CA NYAP1 UQCRB SNAPC3 ATP13A4 CASTOR2 TIA1 ZNF439 ABI1 TIMM23B LRRC37B COPS2 STRN LONP2 GUCY1A2 HDDC2 MAPK8IP1 ETFA SLC9B1 LZIC CEP170B YWHAE INPP5E CCNI PEF1 RASA1 SSR1 TK2 FMO5 POLR2D TCERG1 ARHGEF7 ELF2 IL4I1 GOLGA8A ZNF91 ZNF609 SP1 ADAMTSL3 HYDIN MAP9 IPO13 ZNF701 ASPHD2 NSUN5 STAU2 TCF4 ZDHHC11 CACNA1D ATM SIRPA ATF6B IGF2R CELF4 RPS23 PLGLB1 ACBD7 PLAAT3 HES1 YPEL5 CXXC5 GOSR1 NPIPA5
Column: NIHMS1534152-supplement-5.xlsx-ASE_HGNC-cx_ctl
Caption: control groups providing further confidence in the reproducibility of these results (Fig. 3c and **Supplementary Table 3**)

Genes (570): METTL6 PARP8 IRF2BPL ZNF506 GNAQ KDM4C MRPS16 AAMDC USP6 KCNQ1 ATG4B EIF4A1 ALPK1 ANKRD36B P4HA3 CHMP2A SULT1A3 ERCC3 PEG3 SEC16A PDXDC1 TMT1A FBXL2 ZNF608 DNAJB14 SUN2 SNAP25 IQSEC3 ZNG1A RAB21 ULK1 SMPD4 SCAMP5 BIRC6 PTPRS ZBTB44 ZYG11B SEZ6L2 AP3S2 FMN1 CPD PHKG2 PPP2R2A ATG16L1 PCDHA11 PEA15 MTSS2 NOVA1 CELF2 HSD17B1 AHNAK2 C12orf76 TRIM69 RBSN TIMM23 IL4I1 STRBP ATMIN MPHOSPH8 PRKRA RABL2B ELF1 PHC3 TMED7-TICAM2 ACACA MDGA2 PEX6 CLP1 ZNG1B ACOT2 ZNRF2 GAREM1 MGAT5 LMTK3 PCDHA2 NRXN3 NDUFA10 NFIX ZNF710 NSUN5 MBNL2 NCALD FMN2 NNT TERF1 MTDH DCAF8 ZDHHC11 NBPF3 MFSD11 NDUFC2-KCTD14 MYT1L SNRNP27 FSD1L SORCS1 ZBTB10 PLEC PYGB PPIA KIF3A ATP8A2 UBE2K NEFM RGPD6 HEXIM1 CSNK1A1 CIAO2B SNRPD3 FAM193B DGCR6 PCDH9 RAB11FIP4 TM9SF1 ZNF655 ANKRD36C BMPR2 SHANK2 MNAT1 SNAPC3 FAM185A SUZ12 ETF1 KCNV1 C19orf12 YPEL4 ATP6V1C1 STRN ADD3 CDS2 EHD3 RBMXL1 SEMA5A NEK4 DHFR2 PNISR DAZAP1 CADM2 RIMS2 PCDHA1 COMMD4 ZNF641 NPIPA7 SCN1A SLC39A7 FAM228B GIGYF2 DNAJC16 BBS2 RXRB OSBPL8 HOMER2 DPP10 PUM1 RFPL2 WASHC2C KIF1B PHF14 ZNF254 SUDS3 DFFA ACADS ZNF638 PSMB2 TATDN2 NPAP1 ATP5IF1 UBXN2B ERC2 ZNF140 ITPKA THBS2 NDUFC2 TMED7 RBBP4 SLC6A17 ZNF148 PDCD7 RPL15 SAMM50 HLA-F SELENOH SLC35E2B DNAJA2 NOTCH2 NBPF10 FRG1 GOSR1 CEBPZ CHMP4A STX6 DNAJC9 NRCAM SLC43A2 GRM7 TRABD2A PGAM5 NOVA2 DNAJC5 FBRSL1 KIAA1143 RGS7BP ATM FAM86B1 NNAT POLR1E APP MARCKSL1 NPIPB4 ZNF587B ZNF577 STMN1 PHC1 CLASP2 RASL10B ZNF701 PHAX ZBTB11 NICN1 PDE4DIP GPI ATXN3 ZCCHC2 PDZD8 CTNNA3 PCDHA8 PDE8A SPTAN1 VPS16 ICMT LONRF2 DBNL DIP2B ZNF783 FOCAD RBM15 PEDS1-UBE2V1 PPP4R2 FAM107A LNPK GIPC2 CTNND2 SPNS2 CD68 HIRIP3 PTPRZ1 TOMM40 SPTLC1 ASH1L FAT3 MFSD6 MTPAP ZIM2 ACTN2 UBE2D2 CXADR POLR2E MTCH2 STK39 MAN1A2 SYT15 LRRC37B PTPRA LZIC PDAP1 PCDHA6 STAT5A DENR NOL7 PPM1F MAPT UCHL5 UBE2V1 PDPK1 ZMYM4 M6PR DPH7 SMG5 PTPRT LSAMP PCDHA5 C5orf22 HPS4 KCNIP2 TMEM230 VPS13A C1orf115 GRK3 STAG3 DPP6 LSS RBM39 INTS4 RASA1 CSNK1G3 MXD1 SNURF TMEM59 FLOT2 RYK MIGA1 PIGS CNTNAP2 BLOC1S6 ARMC8 PSMD12 OTUD4 PPP1R9A TAF1D DEFB109B TMX4 KIAA2013 NKIRAS1 CNTNAP3 PMS2 DENND1A GRIK2 PIGH NUTM2D ZNF609 CERS6 RAPH1 NDUFAF4 ZFP14 ISLR2 OGFR KAT2A CTNNAL1 ABR YAF2 PTPN11 WIPF3 NUP62 VEZF1 TRIP12 GTF2I KYAT3 CADM3 CYRIA HOOK3 RTN1 VPS53 GNPNAT1 GOLGA7B ZCCHC7 GTPBP1 TUBB4B CEP250 IPO7 LYRM7 FAHD2A FBXO15 SPARCL1 CYLD SBNO1 GFOD1 RPS16 PCDHA10 ASPA NPIPB5 DMXL1 SIRPA FKRP UNC80 BMS1 ZNF207 KCNIP4 PIK3CB GATAD2B ALMS1 DUSP3 ZNF587 DIRAS1 ADGRL3 SMURF2 KIF3B HDLBP SNX1 PRUNE2 ZNF91 EPHB6 CNPPD1 ODF2L SLC45A4 DMAC1 SPAG9 SRSF2 HDAC3 FZD3 MDH2 KIF21A ARL17A LRRTM3 RRAGD ANKH POLR1A SCN3A SAR1A PEDS1 NUS1 PPME1 CACNB4 ZNF335 TEAD1 MATR3 PCDHA7 INIP ASPHD2 SYNC PKM ANKRD13A CDK13 CADPS C8orf33 TRIM9 ZNF121 CELF1 LONP2 RILPL1 CAP1 PLEKHA2 METTL2A ATP9B PCDHA4 ANK2 PSMA2 KIF5A REPS1 PRKRIP1 KLHL12 YIPF4 NCR3LG1 PCDHA9 CDR2 OPN3 ARL4A IPO13 RAD1 BLCAP MAGI1 TRIO HYDIN CAPN14 INO80E ANKRD12 PCDHA3 ZNF721 CRTAC1 SRGAP2B C11orf65 AJAP1 TMEM63B SMAD9 CCDC126 FAM110B CDH22 PCLO CD276 PSPC1 CES2 RANBP9 RPL7L1 NOS1AP ZNF649 TULP4 DICER1 ITSN1 BOD1L1 SLC8A1 ZNF324B TICAM2 L3MBTL2 DDI2 NPIPB3 ACOX1 CBLN2 WHAMM MLLT1 NUP153 ACSL3 LRRC37A3 SF3A3 CASP8AP2 ACADSB CDK11A AKAP11 NBPF1 BPTF GRIA4 ATP5MC1 ABCF1 UPK3B EMB SLC38A6 DLGAP1 CCDC144A HEATR5A TNRC6B RAE1 SDCCAG8 SMIM14 RETSAT CPSF6 SELENOT CALM2 ENSA VSTM2B MEF2C SOBP SUN1 AKT3 TMSB10 HTT ZNF814 ABI2 RNF138 TCP11L1 OGA NFIA SDHAF4 AGBL5 WBP4 MYO18A MCM4 ROBO2 ZNF141 SGIP1 ZNF37A SNRPN SLC35F5 SACS ATRNL1 TAPBP EIF4E MRPS30 ZNF286A TMX2 SCAMP1 SPCS3 FAM234B UNC119 POU6F1 KSR1 STARD5 EXOC6B SPATA22 RGPD5 SH3GLB2 METTL2B FBXO34 PPM1B SSR1 KCNMA1 COPS2 RAPGEFL1 CDK11B LMTK2 C1orf226 RAB3GAP2 NFX1 WNK1 NREP KCNJ3 CERK RSL1D1 TTC3 LRRC37A2 HNRNPUL1 HIGD1A NFASC CPEB3
Column: NIHMS1534152-supplement-5.xlsx-ASE_HGNC-ba9_asd
Caption: control groups providing further confidence in the reproducibility of these results (Fig. 3c and **Supplementary Table 3**)

Genes (741): PAK2 CRTAC1 NDUFC2-KCTD14 USP5 RGPD1 MAN1A2 PPP4R3B CTBP2 CSMD1 NUTM2D ETFA OGA NPTX1 SLC4A4 SPCS3 HTT RERE SLC44A1 FBXO17 NPIPB4 NUDC WDR6 TCF4 SCAMP1 NCOA6 APOL4 SLC43A2 KBTBD6 GFPT1 PILRB OTUD3 GABRB3 KCNJ3 RSL1D1 POFUT3 ZYG11B UNC80 TENM4 NUP98 CEP170B LRRC37A2 NEGR1 SLC8A1 SELENOH CSNK1A1 MTDH ENTPD1 RWDD4 TRIB2 AP3S2 TVP23C-CDRT4 NBPF1 ACTA2 ZNF141 ZNF148 TCP11L1 RIMS3 ZC3H6 MYH14 ZBTB47 ARFGEF3 MFSD11 SPATA31G1 RPS3A SH3PXD2A SNX1 USP4 PRRC2B RBM14-RBM4 PKD1 IPO5 IPO13 KIAA1328 GATD3 EPHB6 MIPOL1 MRPS16 TAPBP CAMSAP1 SCD5 CFLAR RPS23 PCLO RORA METTL2B CIPC EEF1AKMT2 TRMT5 DPH7 C5orf63 RGPD6 SCAMP5 DBP ATP5F1A CXXC5 RGS7BP ARL17A PINK1 ARHGDIG BACE1 ADCYAP1R1 GOLGA7B KIF3B LAMTOR3 PARP6 PPIA TMX2 KIF27 PRKCI RRAS2 CADM3 DENND1A TUBGCP2 KSR1 SDHAF4 CDH10 GPI RALYL SPG7 TMT1A SEZ6L2 PDPK1 HIGD1A MYORG RBSN TSGA10 MAP4K5 RSRC2 NOVA1 ATXN3 STOX2 DPYSL2 ABI2 TAS2R14 BLCAP PLEKHA1 TRIM69 SAMHD1 STAG1 GOLGA8B PPP4R2 KCTD9 DMAC1 PUM1 ZNRF2 TPPP FBXO34 HOMER2 LRRC41 NDUFC2 MZT2B BBOF1 CACNA1E PDE4DIP NOTCH2 ATP1A2 UBE2H DGCR6 POLR2J3 ZNF506 EDIL3 NPEPPS PRICKLE2 BIRC6 RPP14 STAG3 ADGRL1 RANBP3 RAB11FIP4 ACTN2 SEZ6L SORT1 ZNF780A ZNF471 DACT3 FAHD2B NNAT SCD MYT1L NALF1 GOLM1 STRN CDK13 TMSB10 C5orf22 COMT THY1 ATP5IF1 PABPN1 STAU2 SNRPD3 NBPF9 KANSL1L DDI2 NEDD4 ATP8A2 NRXN1 CRCP UBE2D2 CASP8AP2 WDR7 FLNB DMXL1 PCMTD2 CADM2 PEDS1 PRR4 RNF138 CCDC122 ZNF704 KCTD12 PHKG2 COPA PPP2R2A ZMYM4 CCDC6 DNAJC5 ZMAT3 PYGB TLDC2 PEG3 PPME1 HGSNAT CHMP2A FMO5 TMX4 NRCAM DEFB109B SDHA AMD1 ACOX1 SUDS3 FER SLC25A51 UPK3B SLC1A2 IGFBP7 TLK2 ERI2 ZNF91 COQ10B ANKRD36C KCNH1 FAM133B INPP5E VWA5B2 SACS NUP153 NDUFA10 JARID2 SRSF6 UNC5A ZMIZ2 NYAP1 ACSL6 FAABTP ZFP36L1 HYDIN GDF11 KCNIP4 PSPC1 NEK4 SCGB2B2 ARL2BP PAQR6 AP1B1 BOK EPB41L1 MBNL2 PHF14 PDE1A MAPRE1 C3orf62 LIMCH1 PLXNB1 CIAO2B TJP1 ORC6 ACTB LARP4B YPEL4 SNURF NTRK2 THOC5 CA11 CDR2 VPS16 SKP1 SPNS2 FSD1L PDCD7 KAZN PLGLB1 DONSON MT2A CLP1 MAGI1 SLC39A5 TUNAR PSMB2 ZNF721 LRRC37B MYO3B EXOC3 KIF21B SPEN SURF4 ATRNL1 ABCF1 NUCKS1 RRP7A PRXL2A RBM7 EDARADD BLTP1 DCUN1D3 SEL1L TAS2R30 NEFL ARF6 NBPF10 DNAJC9 TNFAIP1 MARCKSL1 CDH12 ZNF814 PMS2 FAM86B1 STAMBPL1 DDX19A FBXO21 PPM1F EPN2 FAHD2A OSBPL8 PCDH9 ZNF710 SH3D19 UBE2V1 KLC1 IFNAR1 THAP12 LCLAT1 TAGLN2 NXPE3 CEP72 DNAJB14 ADGRB3 DDX6 ZNF207 CCNI DCUN1D2 AIDA KIF5A CALM1 VKORC1L1 GOLGA8A CLCC1 TTC28 NEFM GSN AGPAT4 C11orf65 NPIPB3 PTPRA AKT3 MBTD1 ACADSB SEC22B PHAX MARK4 GSK3B TCEA1 MKRN1 STX1B UBC TANC2 ANKRD40 PLEKHM3 SEMA6D AGBL5 NBR1 GAREM1 PCCB PDAP1 PTPRT TBL1XR1 AKNAD1 PRNP TENT2 CPEB3 BBS2 BLOC1S6 MANEAL GTF2F1 FSIP2 MAPK10 FBRSL1 INIP GCC2 DPY19L1 ZNF638 PTP4A2 CES2 UBE2K ATM HIPK3 MNAT1 CYCS SRSF2 DMTF1 CGGBP1 SFMBT2 CABP1 HIRIP3 STAT1 TRAPPC9 SOBP TAOK1 NFASC REPS1 ZNF587 ZNF181 TNFRSF21 PPP2R2B CAMK4 NCOA1 ZNF783 ITSN1 NUS1 STARD5 SIRPA NPIPB11 TRPM7 BPTF ATG4B ZNF33A CTNNAL1 ISOC2 RBM4 TTC3 KIDINS220 APC2 UBE3A SMAP2 AMER2 GATAD2B ATP5MC3 UBE2M HNRNPUL1 AHNAK SDCCAG8 RGS11 NNT IFT88 LRRC37A3 ENSA TNRC6B UCHL5 MPRIP TMED10 RPL32 CADPS CLASP2 ACACA ETF1 CFAP126 CACNA1D ZBTB10 ZNF708 CNBP KDM4C PTMA HSP90AB1 PTEN SON AHNAK2 UPF3A HERC2 SMARCA5 INTS1 NPIPA1 POM121 DFFA SURF1 NDRG4 TMEM59 CNTN2 COX4I1 NRAS EIF4A1 RBM39 CBX5 ZIM2 ZCCHC14 ZNF655 DLST PEDS1-UBE2V1 KPNB1 ITSN2 MAPT BOD1L1 BMPR2 SERINC1 P4HA3 KIAA2013 ALMS1 SMARCA4 ATP5MC1 MCFD2 YWHAE POU6F1 GRIA4 NIPSNAP1 ROCK1 KCNIP2 ATP9B KIF1B CPNE3 TAF1D LDHB HDDC2 GCSH CELF2 PSMD12 XPO1 CTNND1 TYW1 RYR2 SPAG9 CLSTN1 GRIA2 ASH1L APPBP2 SARS2 SMIM14 NPIPB5 ADAMTSL3 CYBRD1 PSPN ZC3H3 RPL7L1 CASKIN1 GSR TNRC6A ZNG1A SRGAP2 TRIM9 SMPD4 NFIX CCNT1 IQSEC3 NFAT5 SRGAP2C NUAK1 MRAS ZNF587B SF3A3 LMTK2 KAT2A AAMDC RABL2B INO80E MXD1 HOOK3 CHFR ODF2L KCNH7 LONP2 DCUN1D1 RPL37 GLS H1-4 PRDM4 RBBP4 MTPAP ZNF322 ZNF37A COX20 FAM107A TBCB CFAP54 IRGQ GTPBP6 TOMM20 SHISA9 NSG2 CAMK2B GNPNAT1 KCNQ2 FGF14 BMS1 CD68 GRIK2 SUZ12 PLXNB2 WAC CAND2 PTPRS DICER1 ANKRD36 SSR3 CD47 ATMIN NCS1 TRABD2A LONRF2 MXRA7 SYT1 C2CD3 FASTK MAP3K10 CELF4 TMEM63B CCNI2 NFX1 SRGAP2B ULK1 DENND5B ATG10 ADGRL3 BCL2L2-PABPN1 YES1 FRG1 MINK1 STRAP VPS13B FRK NPIPA7 RGPD5 CACNA1B LSS PIK3CB TMBIM4 INTS4 LZIC HIPK2 PDXDC1 RTN1 XRN1 PVRIG ALDH6A1 DIP2B MRPS30 WNK2 SMG5 C2orf72 CNTNAP2 KCNQ1 RBM8A CEP78 OTUD4 TULP4 GFOD1 PHF10 FAM120B DNAJA1 FAM228B PTPN18 IPO7 TMTC4 MTSS2 POLR2E SBF1 UFM1 SFXN5 ANKRD36B NCR3LG1 RASA4 BRD9 ARMC8 SPPL3 HSD17B1 GALNT2 PAPOLA OGFR COPS2 RBMS1 EEF1D GOSR1 RIMS2 ZNF106 GDI2 ZNF417 CEBPZ ZXDC TVP23C CROCC YIPF4 DUSP3 CPE HNRNPU TMEM45A SLC6A17 CALM2 MTA3 RNF157 HERC1 GOLGA3 TMEM230 CD59 AKAP11 RBM14 DCTN4 C19orf25 HAPSTR1 KIF3A SLC35E2B IGF2R ZNF529 SUN1 STAT5A EIF2B5 TBC1D7 CDS2 RAPH1 MGAT5 KIF21A IRF2BPL KLHL12 TNPO1 NFIC SLC9A4 CSNK1G3 CCDC144A POLK FAM185A QKI NDUFB5 CTTN UFD1 NUDT16 FMN2 MPHOSPH8 SYNC SNRNP27 VPS53 SMG1 PPP1R16B PARP8 CREBZF
Column: NIHMS1534152-supplement-5.xlsx-ASE_HGNC-ba41_asd
Caption: control groups providing further confidence in the reproducibility of these results (Fig. 3c and **Supplementary Table 3**)

Genes (364): PRDM2 ZFAND5 MAP3K7 MBNL1 OPCML PABPC1 PCNP UHRF2 STK39 STMN3 NDRG4 ACTR2 SYT15 TCAF1 RAB3GAP2 PSIP1 PDXK ABCC9 WDPCP NCOA6 ABAT NTRK2 SORT1 ACOX1 FNBP1 YAF2 LONRF2 TTC3 TACC1 HECTD1 SRP9 DGKG SNAP25 DENND4A NPTXR MYO6 SENP2 GNPNAT1 SLC1A2 GRIK2 COA8 WDR33 BSG RPL27 HADHB SOS2 ABLIM1 NPIPB4 KAZN SEPHS1 B3GAT1 PLXNA4 ANKRD36 MAML2 PZP PDE4DIP DCLK1 RAP2A CDH22 SPTBN1 FSTL4 PPP3CC ECHDC2 RAB3C RBM33 ATG12 GABBR2 USP6 AP1S1 SDC3 FRYL SORBS1 ZNG1A CERS5 MRNIP CHMP3 LRRC37A2 RANGAP1 RPL24 ZNF608 SNRPN PRRC2C EZH1 CLPTM1 GTF2I CYRIB NRXN3 RMND5A N4BP2L2 TNRC6A SENP6 CAMK2G ZNF286A CDS2 C12orf76 NPIPA8 RBBP4 PDXDC1 PSME3IP1 RAB6A EEIG1 IPPK SLC24A2 FTO DPH7 RSPRY1 AHI1 PRKCA CELF1 PHC3 MARCKS CCND2 ANKRD36C FOXO3 SLC35E2B FAM185A SLC25A27 BPTF ZNF37A NSG1 FKBP1A HTT CCNK APC ANK2 SEC16A USP45 RPL15 ADCY5 NCAM2 CROCC SPINDOC CHORDC1 TMT1A SRGAP2B ACTN1 VPS53 NBPF1 SMG1 ARVCF CADM2 PCBP2 RTN3 KCNA1 RICTOR DDAH1 TSPOAP1 WSCD2 PLGLB1 ODF2L PLCH2 SNURF CLSTN2 UBA52 BAZ2B UNC13C GRIN2A CHN2 RCC1 ARNT2 NBPF3 STRBP SPTB C3orf49 DNAAF11 ZNF83 DOP1A REEP1 ZNF639 COG6 ABR HABP4 TBCEL NKIRAS1 SUN1 RBM39 SRGAP2 KCNIP4 NPIPB5 MIGA1 PCLO UBE3A CD200 TNR ASH1L SETD3 PATJ DPY19L1 SNAPC5 FGF14 TIAM1 ZBTB44 UQCRC2 FAM168A FRG1 CLCN7 GIT1 GPC1 KANSL1 ZNF34 ANKRD36B CDK11B PPM1L YWHAG JMJD7-PLA2G4B NUS1 HYDIN TPD52L2 AKT2 CWC27 PSPC1 WSB2 ZNF626 ZNF419 CDK5R1 ZNF587 DENND1A RGPD1 TMOD2 ATG16L1 RPH3A RFX3 PNISR SELENOT OPRM1 ACAP2 LSS YIPF4 MON2 SGTB DOP1B TMEM186 ZNF529 EEF1AKMT2 USP15 CABP1 UNC80 ZNF814 NUDT4 MTCL2 VEZF1 CPT1B ZSCAN12 ZNF141 MAP2K1 ZNF638 ANXA6 CNTN1 MAP1B CARS1 KIF1B GPAT4 ITPK1 HERC2 ZNF439 KANSL1L IPCEF1 BTBD9 FBXO15 NEGR1 UBXN6 DNM1 TRMT9B NLGN1 DPCD CCDC144A PDE1A CTTN CTNNA2 PLXNB2 CERK SYNGAP1 CACNA1E SYNC MARK3 HYCC2 CRTC1 RSRC2 JMJD1C PRKAR1B DENR GOLGA8A ZNF207 PLA2G4B CBX5 PPP2R2B HMGCS1 PTPRA LSAMP NMT2 NBPF15 ARL17B ZNF611 ZCCHC7 PRSS51 ROBO2 VHL SPAG9 RASA1 MSANTD4 SPCS3 DOCK3 GPM6A ABHD18 ACOT11 RNF152 PINK1 RBL2 NRSN1 RSL1D1 ADAM10 GOSR1 RPP38 PPP3CB KLC1 SHPRH THOC7 ANKRD13A NMT1 CRLF1 MAP4K4 PHC1 GTF2H2C KIAA1549L STAG3 PAG1 LRRC37A DUSP3 ZNF609 STX18 FAM20B TRIM9 KIAA1143 NALF1 PRPF8 ARL17A ARL5A GABARAPL1 SASH1 ABHD12 PVRIG SFI1 ABHD2 NKTR SYNE1 PGM3 PILRB MAP9 THBS2 ADGRB3 ZNF800 SQSTM1 PDCD7 ZNF736 TRPM3 DLGAP1 ZFAND1 RAB11A CHN1 DGCR8 PPP2R2C CDK13 MTDH SBNO1
Column: NIHMS1534152-supplement-5.xlsx-ASE_HGNC-ver_asd
Caption: control groups providing further confidence in the reproducibility of these results (Fig. 3c and **Supplementary Table 3**)

Paper: PMC6750256 (part 5 of 11)
